Paper: PMC12049400
Gene lists read by software from the paper's tables and supplementary files (Rummagene). Names were converted to human gene symbols, whatever the organism studied; row order is not kept.

Column: 10238_2025_Article_1677.nxml-Table_2-Host_Gene
Genes (15): ZNF365, PPP1R16B, REPS2, SYN3, PDE4DIP, PRKCB, ZEB1, GABRG3, TRIM24, KCNH1, ANK3, SIRT5, ADAMTS6, TNRC6C, NALCN

Column: 10238_2025_Article_1677.nxml-Table_3-Symbol; 10238_2025_Article_1677.nxml-Table_3-EnsemblGeneID; 10238_2025_1677_MOESM1_ESM.xlsx-SheetName-symbol; 10238_2025_1677_MOESM2_ESM.xlsx-SheetName-symbol
Genes (10): PLK1, CCNB1, AURKB, EGFR, CDK1, MYC, KIF11, TP53, CALM3, CCNA2
